Gene lists read by software from the paper's tables and supplementary files (Rummagene). Names were converted to human gene symbols, whatever the organism studied; row order is not kept.

Genes (1147): ABCB7, ABHD10, ABHD11, ABR, ABRA, ACAA1, ACAA2, ACACA, ACAD8, ACAD9, ACADM, ACADS, ACADSB, ACADVL, ACAT1, ACO2, ACOT13, ACOT2, ACOT9, ACOX3, ACSF2, ACSL1, ACSL4, ACSM5, ACSS1, ACTA1, ACTC1, ACTG2, ACTN1, ACTN2, ACTN3, ACTN4, ACTR3, ADAM2, ADD1, ADGRA2, ADGRL2, ADHFE1, ADPGK, ADSS1, AFDN, AFG3L2, AGL, AHNAK, AIFM1, AK1, AK2, AK3, AKAP1, AKAP12, AKR1B1, AKR7A2, ALDH18A1, ALDH1B1, ALDH1L2, ALDH2, ALDH3A1, ALDH3A2, ALDH3B1, ALDH4A1, ALDH5A1, ALDH6A1, ALDH9A1, ALDOA, ALDOC, ALMS1, AMPD1, AMPD2, ANK1, ANK3, ANKRD2, ANPEP, ANXA1, ANXA2, ANXA5, ANXA6, ANXA7, AOC3, APLP2, APOA1, APOA2, APOB, APOBEC2, APOH, APOO, APOOL, ARL6IP5, ASNS, ASPM, ASPN, ATAD1, ATAD3A, ATP13A1, ATP13A3, ATP1A2, ATP1A3, ATP1B1, ATP2A1, ATP2A2, ATP2A3, ATP2B2, ATP2B4, ATP5F1A, ATP5F1B, ATP5F1C, ATP5F1D, ATP5ME, ATP5MG, ATP5MJ, ATP5MK, ATP5PB, ATP5PD, ATP5PF, ATP5PO, ATP6V1A, ATPAF2, AUH, AURKB, B2M, BANF1, BASP1, BCAT2, BCKDHA, BCKDHB, BCL2L13, BCS1L, BDH1, BIN1, BLOC1S5, BLVRB, BPNT2, BRCA2, BRD1, BZW1, C1QBP, C3, C4BPA, CA1, CA3, CACNA1B, CACNA2D1, CACNG1, CALD1, CALR, CAMK2A, CAMK2D, CAND1, CANX, CAP1, CAPN3, CAPNS1, CAPZB, CARS2, CASQ1, CASQ2, CAT, CAV1, CAV3, CAVIN1, CBL, CCDC158, CCDC88B, CCN2, CCNG1, CCT2, CCT6A, CCT7, CD36, CD47, CD5, CD59, CD99, CDC37, CDH13, CDK11B, CDK12, CECR2, CEMIP2, CEP135, CEP152, CEP290, CFAP44, CFL2, CFP, CHCHD2, CHCHD3, CHCHD5, CHD6, CHD7, CHD8, CHFR, CHSY3, CILK1, CISD1, CKB, CKM, CKMT2, CLASP1, CLSTN1, CLTC, CMA1, CNOT1, CNRIP1, CNTRL, COA3, COA6, COL12A1, COL1A2, COL4A1, COL4A2, COL4A5, COL6A1, COL6A2, COL6A3, COLGALT1, COPA, COPB1, COQ10A, COQ3, COQ5, COQ6, COQ7, COQ8A, COQ9, COX15, COX20, COX4I1, COX5A, COX5B, COX6A2, COX6B1, COX6C, COX7A1, COX7A2, COX7C, COXFA4, CPA3, CPD, CPOX, CPT1B, CPT2, CRAT, CRELD1, CRYAB, CRYZ, CS, CSNK1G3, CSPG4, CSPP1, CSRP3, CTAGE1, CTBP2, CTSA, CTSD, CTTNBP2NL, CXXC1, CYB5B, CYB5R1, CYB5R3, CYC1, CYCS, CYP27B1, CYP51A1, D2HGDH, DAP3, DARS2, DBT, DCLK3, DCN, DCTN1, DCXR, DECR1, DENND11, DEPDC5, DES, DGLUCY, DHRS4, DHRS7, DHTKD1, DHX9, DIABLO, DIAPH1, DIAPH3, DLAT, DLD, DLST, DMD, DMTN, DNAH1, DNAH10, DNAH12, DNAH2, DNAH7, DNAJA1, DNAJA3, DNAJC1, DNAJC11, DNAJC13, DNAJC7, DNASE1L1, DOCK10, DOCK2, DOCK6, DOCK9, DRP2, DSG2, DSP, DST, DYNC1H1, DYNC2H1, DYSF, DZIP1, ECH1, ECHDC2, ECHDC3, ECHS1, ECI1, ECI2, ECSIT, EEF1A2, EEF1G, EEF2, EHBP1, EHD1, EHD2, EHD4, EIF2A, EIF2AK4, EIF2S3, EIF3A, EMC1, EMILIN1, ENAH, ENO1, ENO2, ENO3, EPB41, EPB41L2, EPB42, EPDR1, EPHA7, EPHX1, EPN2, EPRS1, ERP29, ESD, ESPN, ETFA, ETFB, ETFDH, EXOC4, EXOSC2, EXTL2, EZR, F13A1, FABP3, FAH, FAHD1, FAM162A, FAM194C, FAM3C, FASN, FASTKD2, FASTKD5, FBL, FBN1, FBP2, FBXO3, FDX2, FECH, FERMT2, FGA, FGB, FGG, FH, FHL1, FIP1L1, FIS1, FKBP8, FLNA, FLNB, FLNC, FLOT1, FLT4, FMN2, FN1, FNDC3A, FOSL1, FOXRED1, FRMD3, FSCN1, FTH1, FUNDC2, FYCO1, GALNT1, GALNT6, GANAB, GAPDH, GAS2, GAS2L2, GATD3, GCDH, GCSH, GDI2, GEMIN5, GFM1, GHITM, GIPC1, GK, GLB1, GLG1, GLRX3, GLRX5, GLS, GLUD1, GNAI2, GNAT3, GNB2, GOLGA2, GOLGA4, GOLGB1, GOT1, GOT2, GPD1, GPD1L, GPD2, GPI, GPX1, GPX8, GRHPR, GSN, GSTK1, GSTM3, GSTZ1, GSX1, GTPBP10, GYPA, H1-0, H3-3A, H4C9, HADH, HADHA, HADHB, HARS2, HAX1, HBA1, HBB, HBD, HCCS, HDHD5, HEATR9, HERC1, HHATL, HIBADH, HIBCH, HIGD2A, HINT1, HINT2, HK1, HK2, HMGA1, HMGA2, HMGB1, HMGCL, HMGCS2, HMOX2, HNRNPA0, HNRNPA3, HNRNPDL, HNRNPU, HNRNPUL1, HOXB6, HP1BP3, HRC, HRG, HSD17B10, HSD17B8, HSDL2, HSP90AB1, HSPA1A, HSPA2, HSPA5, HSPA8, HSPA9, HSPB1, HSPB6, HSPD1, HSPE1, HSPG2, HTATSF1, IARS2, IBA57, IDH2, IDH3A, IDH3B, IDH3G, IFT54, IGLL5, IMMT, IMPA1, IPO4, IPO7, ISOC2, ITGB1, ITPRID2, IVD, JPH1, JSRP1, KCNMA1, KGD4, KIF20B, KIF3B, KIR2DS3, KLHL41, KPNA2, KPNB1, KRAS, KTN1, L2HGDH, LACTB, LAMA2, LAMA5, LAMB2, LAMC1, LAMP1, LAP3, LARP1, LBR, LDB3, LDHA, LDHB, LDHD, LENG8, LETM1, LGALS1, LIG1, LLGL1, LMNA, LMNB1, LMNB2, LMO7, LONP1, LRPPRC, LRRC75A, LRRFIP1, LRRIQ1, LTA4H, LYPLA1, LYRM7, LYZ, LZTS2, MACROD1, MACROH2A1, MAD1L1, MADD, MAGEH1, MALSU1, MAN1A2, MAN2A1, MANEA, MAOA, MAOB, MAP1A, MAP2K7, MAP4, MAP6, MAP7D3, MARCKS, MAVS, MB, MCCC1, MCCC2, MCM2, MCU, MDH1, MDH2, MDN1, ME1, ME2, MECR, MED25, MESD, MFAP5, MFN2, MGST3, MICOS10, MICOS13, MICU1, MICU2, MIMS1, MIMS2, MINK1, MLIP, MLYCD, MNDA, MPC1, MPC2, MPP1, MPV17, MROH6, MRPL1, MRPL12, MRPL13, MRPL14, MRPL15, MRPL17, MRPL28, MRPL38, MRPL39, MRPL40, MRPL44, MRPL47, MRPS17, MRPS21, MRPS27, MRPS30, MRPS31, MRPS34, MRPS35, MSN, MT-ATP8, MT-CO1, MT-CO2, MT-CYB, MT-ND1, MT-ND2, MT-ND3, MT-ND4, MT-ND5, MTA2, MTCH1, MTCH2, MTERF1, MTERF3, MTFP1, MTIF2, MTX1, MTX2, MVP, MYBPC1, MYBPC2, MYH1, MYH13, MYH14, MYH2, MYH4, MYH6, MYH7, MYH8, MYH9, MYL1, MYL11, MYL2, MYL3, MYL5, MYL6, MYL6B, MYLK2, MYO1B, MYO1D, MYO5A, MYO6, MYOF, MYOM1, MYOM2, MYOM3, MYOT, MYOZ1, MYOZ2, NACA, NAGS, NARS1, NAXE, NBEAL2, NCKAP1, NCLN, NDRG2, NDUFA10, NDUFA11, NDUFA12, NDUFA13, NDUFA2, NDUFA3, NDUFA5, NDUFA6, NDUFA7, NDUFA8, NDUFA9, NDUFAB1, NDUFAF2, NDUFAF3, NDUFB1, NDUFB10, NDUFB11, NDUFB3, NDUFB4, NDUFB5, NDUFB6, NDUFB7, NDUFB8, NDUFB9, NDUFC2, NDUFS1, NDUFS2, NDUFS3, NDUFS4, NDUFS5, NDUFS6, NDUFS7, NDUFS8, NDUFV1, NDUFV2, NDUFV3, NEB, NEK1, NENF, NEXN, NFKB1, NHSL2, NIFK, NIPSNAP2, NIPSNAP3B, NKTR, NLRX1, NME2, NNT, NOC4L, NOL11, NPC1, NR2F6, NSD1, NSD2, NSDHL, NSF, NSUN4, NT5C2, NT5C3A, NUBPL, NUCB1, NUDC, NUP133, NUP205, NUP50, NUP85, OBSCN, OBSL1, OCIAD1, OGDH, OLA1, OMA1, OPA1, ORC4, OXCT1, P4HB, PA2G4, PABPC4, PACRGL, PACS1, PACSIN3, PADI2, PAFAH1B1, PARD3B, PARK7, PARP12, PARS2, PCBP1, PCCA, PCCB, PCK2, PCMT1, PCNA, PCNT, PCSK9, PCYOX1, PDF, PDHA1, PDHA2, PDHB, PDHX, PDIA3, PDIA4, PDIA6, PDLIM3, PDLIM5, PDLIM7, PDPR, PEBP1, PERM1, PEX11B, PEX3, PEX5L, PFKM, PFKP, PGAM2, PGAM5, PGK1, PGM1, PGM2L1, PHB1, PHB2, PHF8, PIDD1, PIEZO2, PIK3CA, PITRM1, PKM, PLAA, PLAU, PLCB1, PLCB3, PLEC, PLEKHG1, PLG, PLGRKT, PLIN4, PLN, PLOD2, PLXNA2, PMFBP1, PMPCA, PNP, PNPLA6, PNPT1, POGLUT2, POLE, POLG2, POLRMT, POP1, PPA2, PPFIA2, PPFIA3, PPIA, PPIB, PPP1R12A, PPP1R3A, PPTC7, PRAMEF22, PRDX1, PRDX2, PRDX3, PRDX4, PRDX5, PRDX6, PRELP, PRKACA, PRKAG1, PRKCI, PRKCSH, PRKDC, PRPF40A, PRPF40B, PRXL2A, PSAP, PSMC1, PSMD2, PTCD3, PTGES2, PTGR3, PTPN12, PTPN13, PTPN14, PXDNL, PXMP2, PYCR1, PYCR2, PYGM, QDPR, RAB10, RAB18, RAB1A, RAB2A, RAB3GAP2, RAB5B, RAB8A, RAB8B, RAC1, RALBP1, RANGAP1, RAP1B, RARS1, RBM17, RBM23, RBM25, RCN1, RDH13, RDX, REEP5, RERE, RHAG, RHOA, RHOT1, RIDA, RIMS1, RNH1, RPF2, RPL11, RPL12, RPL13, RPL15, RPL18, RPL27, RPL8, RPLP0, RPLP2, RPN1, RPS14, RPS4Y1, RPS5, RRAS2, RRBP1, RTN2, RTN4, RYR1, RYR2, S100A10, S100A6, SAFB2, SAMM50, SCAF4, SCCPDH, SCFD1, SCO1, SCO2, SDHA, SDHB, SDHC, SDHD, SDR39U1, SEC23A, SEC61A1, SEC61A2, SEL1L2, SELENBP1, SERPINF1, SERPINH1, SETDB1, SF3B2, SFPQ, SFXN1, SGCA, SGCD, SGCG, SGPL1, SH3GLB1, SHANK3, SIRT5, SLC16A1, SLC1A5, SLC25A1, SLC25A11, SLC25A12, SLC25A13, SLC25A20, SLC25A24, SLC25A3, SLC25A4, SLC25A42, SLC25A6, SLC2A1, SLC33A1, SLC3A2, SLC4A1, SLC9A5, SLIRP, SLK, SMARCA2, SMG6, SND1, SNRPD1, SNX13, SOD1, SOD2, SON, SORL1, SORT1, SOX1, SPG7, SPINK5, SPR, SPRY4, SPRYD4, SPTA1, SPTAN1, SPTB, SPTBN1, SPZ1, SRL, SRPRA, SSBP1, SSPN, ST3GAL4, STAG3, STK10, STOM, STOML2, STRN, STT3A, STX12, STX16, STX4, STX7, STXBP1, SUB1, SUCLA2, SUCLG1, SUCLG2, SUPT16H, SYBU, SYNE1, SYNJ2BP, SYNM, SYNPO, SYNPO2, SYPL2, SYTL5, TALDO1, TBC1D8, TBC1D9B, TBL2, TCHH, TDRD1, TENM4, TF, TFAM, TFB2M, TFDP3, TGFBI, TICRR, TIMM10, TIMM13, TIMM21, TIMM44, TIMM50, TIMM9, TJP1, TLN1, TLN2, TM9SF3, TMED10, TMEM109, TMEM11, TMEM126A, TMEM143, TMEM65, TMEM70, TMOD1, TMOD4, TMT1A, TMTC3, TMX3, TNNC1, TNNC2, TNNI1, TNNI2, TNNT1, TNNT3, TOMM22, TOMM40, TOMM70, TOP1, TOP2B, TP53BP2, TPI1, TPM1, TPM2, TPM3, TPM4, TPP1, TPSAB1, TRAP1, TRDN, TRIM3, TRIM72, TRIP11, TRMT10C, TSPO, TSSK2, TST, TTC13, TTC3, TTI1, TTN, TUBB, TUBGCP2, TUFM, TXLNA, UACA, UBA1, UBAC2, UBE2K, UBTF, UFL1, UNC45A, UQCR10, UQCRB, UQCRC1, UQCRC2, UQCRFS1, UQCRH, UQCRQ, USP14, UTP6, VAPA, VAT1, VCL, VCP, VDAC1, VDAC2, VDAC3, VIM, VPS16, VPS8, VWF, WARS2, WASF1, WDR12, WDR35, WDR44, WNT4, WWP1, XIRP1, XRCC5, YARS1, YBX1, YME1L1, YWHAB, YWHAE, YWHAG, YWHAZ, ZC3H13, ZFPL1, ZFPM1, ZFR, ZFYVE28, ZMIZ2, ZNF20, ZNF208, ZNF219, ZNF223, ZNF385B, ZNF449, ZNF574, ZNF638, ZNF646, ZNF727, ZNF776, ZNF827
Column: 12276_2018_154_MOESM3_ESM.xlsx-Supplemental_Table_S4-Unnamed_2
Caption: T2DM has been associated with mitochondrial dysfunction involving alterations in the abundance of mitochondrial proteomes**4**  Supplementary Table S4

Genes (335): ABHD11, ACADM, ACADSB, ACO2, ACOT2, ACSL1, ACTA1, ACTC1, ACTG2, ACTN2, ACTN4, ACTR3, ADHFE1, ADSS1, AGL, AK2, AK3, ALDH5A1, ALDH9A1, ALMS1, AMPD1, ANXA1, ANXA2, ANXA6, APOA1, APOA2, APOO, ARL6IP5, ASNS, ASPN, ATP1A3, ATP1B1, ATP2A1, ATP2A2, ATP2A3, ATP5F1C, ATP5MG, ATP5PO, BCKDHA, BLVRB, C3, CA1, CALR, CAMK2A, CAMK2D, CAPNS1, CARS2, CASQ2, CAV3, CEP135, CFAP44, CFP, CHCHD5, CHSY3, CILK1, CKB, CKMT2, CMA1, CNTRL, COL4A2, COL6A3, COPB1, COQ5, COQ6, COQ8A, COQ9, COX4I1, COX7A2, CPT1B, CPT2, CRYAB, CSNK1G3, CSRP3, CYB5R1, CYCS, CYP27B1, D2HGDH, DARS2, DCN, DCTN1, DCXR, DECR1, DES, DHX9, DIABLO, DIAPH1, DLAT, DLD, DLST, DNAJA1, DNAJC13, DOCK2, DOCK6, DST, DYNC1H1, DYSF, ECH1, ECI1, ECI2, EEF1A2, EHD4, ENO3, EPN2, EPRS1, ERP29, ETFA, ETFB, EXTL2, FASTKD5, FBN1, FBXO3, FGG, FH, FLNA, FLOT1, FOSL1, FRMD3, FUNDC2, GANAB, GAS2, GCSH, GHITM, GNAT3, GOLGA4, GOT1, GPD2, GPI, GPX1, GRHPR, GSX1, H4C9, HADH, HADHB, HAX1, HBA1, HBB, HBD, HERC1, HHATL, HIBADH, HIGD2A, HK1, HMGA1, HNRNPA3, HNRNPUL1, HRG, HSD17B10, HSDL2, HSPA1A, HSPA2, HSPB1, HSPB6, HSPD1, HSPE1, IARS2, IDH3A, IGLL5, ISOC2, ITGB1, KLHL41, LAMA2, LAMC1, LAMP1, LDB3, LDHB, LLGL1, LMNB1, LRRIQ1, LTA4H, LYPLA1, LYZ, LZTS2, MCM2, MDH1, MDN1, MFN2, MICU1, MIMS1, MPC1, MPC2, MRPL12, MRPL17, MRPL28, MRPS34, MT-CO1, MT-CO2, MT-CYB, MT-ND2, MT-ND4, MTERF3, MTFP1, MTIF2, MYBPC2, MYH1, MYH2, MYH4, MYH8, MYL1, MYL11, MYL3, MYL6B, MYLK2, MYOM2, MYOZ2, NAGS, NDRG2, NDUFA10, NDUFA12, NDUFA13, NDUFA5, NDUFA6, NDUFA7, NDUFA8, NDUFAB1, NDUFB9, NDUFS3, NDUFS6, NDUFS7, NDUFV1, NEK1, NFKB1, NIPSNAP2, NIPSNAP3B, NNT, NUCB1, NUP50, OBSL1, OGDH, OXCT1, PABPC4, PARK7, PARS2, PCSK9, PCYOX1, PDHX, PDIA3, PDIA4, PDLIM3, PEBP1, PEX3, PGAM2, PGM1, PGM2L1, PHB1, PIEZO2, PKM, PLG, PMPCA, PNPT1, POLE, PPFIA3, PRAMEF22, PRDX4, PRDX5, PRKACA, PRKDC, PRPF40B, PSAP, PTCD3, PTPN12, PYCR1, RAB10, RAB1A, RBM25, REEP5, RERE, RHOA, RHOT1, RIDA, RIMS1, RNH1, RPL8, RPLP0, RPN1, RRBP1, RTN2, RYR1, S100A6, SAFB2, SAMM50, SCAF4, SDHA, SERPINH1, SETDB1, SF3B2, SFXN1, SGCD, SHANK3, SLC25A11, SLC25A12, SLC25A3, SLC25A4, SLC9A5, SORL1, SORT1, SPR, SPRYD4, SPTAN1, SRL, ST3GAL4, STOM, STX7, SUCLA2, SUPT16H, SYTL5, TIMM44, TMEM65, TMOD4, TNNC1, TNNI2, TNNT1, TNNT3, TP53BP2, TPI1, TPM1, TPM3, TRAP1, TRMT10C, TTC13, TUFM, UQCR10, UQCRC1, USP14, VDAC1, VDAC3, VIM, WARS2, WDR12, WDR44, YWHAE, YWHAZ, ZFYVE28, ZMIZ2, ZNF219, ZNF646
Column: 12276_2018_154_MOESM5_ESM.xlsx-Supplemental_Table_S6-Unnamed_3
Caption: previous MAM proteins portion of them were detected in our mitochondrial proteome (Supplementary Table S**6**)  Supplementary Table S6

Paper: PMC6162255
